Paper: PMC5963092
Gene lists read by software from the paper's tables and supplementary files (Rummagene). Names were converted to human gene symbols, whatever the organism studied; row order is not kept.

Column: 12864_2018_4779_MOESM9_ESM.xlsx-Sheet1-Unnamed_1
Caption: We identified 41**9**  List with the 419 genes annotated within the nine QTL detected. (XLSX 61 kb)
Genes (302): SLC6A17, NGFR, YWHAB, PHOSPHO1, FAM222A, AQP9, SNRPE, JDP2, MAPKAPK5, LRRN2, MYL4, DOCK2, GPR61, ADA, SIK3, HOXB7, SNF8, IGF2BP1, UNG, ZNF652, PHLDB1, TMEM119, ZPR1, CFAP97D1, VASH1, MMAB, TBCCD1, RPL6, RYK, CD3D, DAO, THAP4, USP30, HVCN1, MNS1, SYS1, AMPD2, SPOP, IGF2BP2, CORO1C, AREL1, ISCU, SART3, PIGBOS1, BCL9L, STRIP1, CDC27, CENATAC, MYO1H, TRAPPC4, AQP12A, KIF1A, RIMS4, HOXB8, WDR53, ILKAP, SORT1, SLCO2A1, RAB44, PLEKHA6, PHETA1, RUNDC3A, CNTN2, ANKRD13A, APOA4, TOMM34, PPIL1, FITM2, GABRP, PLCG1, TCTN1, PIGT, TMPRSS13, PGF, INAVA, PPP1R7, TM4SF19, TAGLN, KCNA10, GSTM2, TLX3, LCP2, SOST, CD3E, HECTD4, CUX2, CRYGS, DBNDD2, DLX3, MDM4, TP53RK, ITGA3, HOXB9, PYGO1, TRA2B, STK38, DLX4, ERP29, MTCH1, REN, ALKBH2, TRPV4, ACAD10, APOA1, NFASC, BRAP, DHX8, RNF168, KCTD10, MYL2, CSF1, CCDC63, SNED1, PIGX, DSCAML1, TMED10, SENP2, KCNA3, DENND2D, CDKN1A, PPP1CC, ARCN1, HNF4A, ATXN2, PTPN11, KANSL1, ETV4, LTBP2, DDX42, CLDN18, ZHX3, HOXB6, BACE1, PHB1, TMEM167B, PROK1, TTPAL, MPZL2, APOC3, GNAT2, CPNE5, TOP1, SRC, LAMTOR5, HOXB3, MATN4, SVOP, PKIG, C6orf89, D2HGDH, KCNK15, ETV7, FLVCR2, DRAM2, ANGEL1, FXYD6, PGA3, ELAPOR1, KCTD20, MYBPH, HOXB13, KCNIP1, RNF214, ETNK2, UBE2Z, DUSP3, APOA5, SRSF3, FAM117A, CCN5, NEU4, PIGB, SOX13, CGNL1, CMKLR1, GLTP, AGXT, BUD13, CFAP410, SCN2B, DRD2, SH2B3, PPTC7, SLC35B1, SDC4, ATP5MC1, NEDD4, TMEM116, PPP1R15B, PABPC1L, PSMA5, MPZL3, KAT7, GHRH, MEOX1, TTLL5, LMOD1, MLH3, RBPJL, EIF2B2, FXYD2, ZW10, RPH3A, HYOU1, PAK2, GIP, FCF1, DTYMK, SERINC3, ABI3, CEP164, UBE3B, KCNMB1, SLC2A10, ESRRB, SYPL2, AHCYL1, TGFB3, CXCR5, WSCD2, KLHL30, RPS25, FGF18, EYA2, SLC16A4, MVK, LRRC74A, FBXO45, POLR2M, MPP3, OSER1, CALCOCO2, FICD, SSH1, RAB27A, ALDH1A2, ZMYND8, HOXB5, TF, CEP19, DLST, HOXB4, GAL3ST2, BTG4, CCPG1, NXPH3, HOXB2, NCAM1, SRPRB, PRTG, NPM1, RBM15, IL10RA, PIK3C2B, STK4, KCNA2, ATG4B, ACYP1, RFX7, UBE2T, SGSM1, A4GNT, KCNS1, ADIPOR1, FOS, ALX3, SHISA4, HDLBP, TMPRSS4, NAA25, PCSK7, ADAM20, TCHP, ING5, R3HDML, SOX14, GNGT2, GPATCH2L, CEPT1, TEX9, ANKK1, TIMM17A, GDAP1L1, MAPT, TRAFD1, PASK, PROCR, IFT43, SCN4B, SLC37A4, HOXB1, EMILIN3, NEK9, BLCAP, FOXI1, BATF, TCF12, PFKL, SLC25A39, RPN2, OCSTAMP, DDX6
